Gene lists read by software from the paper's tables and supplementary files (Rummagene). Names were converted to human gene symbols, whatever the organism studied; row order is not kept.

Genes (7): C6orf47, CLIC1, MSH5, PRB3, GPANK1, WHR1, BAG6
Column: 66_16004.nxml--Code
Caption: Thirteen genotypes of diverse genetic background were evaluated in this study (**Table 1**)  Provitamin A cassava genotypes used to study genotype by environment interaction for carotenoid and dry matter contentG1G2G3G4G5G6G7G8G9G10G11G12G13

Paper: PMC4902464
